Paper: PMC12685936
Gene lists read by software from the paper's tables and supplementary files (Rummagene). Names were converted to human gene symbols, whatever the organism studied; row order is not kept.

Column: or-19-1679974.nxml-TABLE_1-DNA_methylation_biomarker_s
Genes (6): PRAC1 RUNX3 RASSF1 CDH13 PCDH8 RSPH9
